Paper: PMC4247655
Gene lists read by software from the paper's tables and supplementary files (Rummagene). Names were converted to human gene symbols, whatever the organism studied; row order is not kept.

Column: 12864_2014_6696_MOESM6_ESM.xlsx-Supplementary_Table_4-Unnamed_4
Caption: set of expressed genes. Genes involved in biomineral tissue development (25 genes; Additional file **6**)  Additional file 6: Table S7: List of biomineral tissue development and BMP signaling probes/genes used for correlation analysis in C-VSMCs and osteoblasts. (XLSX 54 KB)
Genes (24): ALPL, AXIN2, BMP2, COL1A1, ECM1, EIF2AK3, ENPP1, GPC3, GPNMB, KLF10, LEP, MINPP1, MMP13, PTGS2, PTH1R, PTN, RSPO2, SACK1H, SBDS, SPP1, SRGN, STATH, TFIP11, TUFT1

Column: 12864_2014_6696_MOESM6_ESM.xlsx-Supplementary_Table_4-Unnamed_10
Genes (10): ALPL, AXIN2, BMP2, ECM1, GPNMB, LEP, PTGS2, PTH1R, PTN, SRGN

Column: 12864_2014_6696_MOESM6_ESM.xlsx-Supplementary_Table_4-Unnamed_16
Genes (25): ACVR2A, ACVRL1, BMPR2, CAV1, ENG, FBN1, FOXD1, FOXD2, FOXD4, FSTL3, GPC3, GREM1, HIPK2, HTRA1, LEMD3, NOG, NOTCH1, RGMA, SKI, SMAD6, SMAD7, SOST, TRIM33, TWSG1, WNT5A

Column: 12864_2014_6696_MOESM6_ESM.xlsx-Supplementary_Table_4-Unnamed_22
Genes (13): ACVR2A, CAV1, ENG, FOXD1, FSTL3, GREM1, HTRA1, RGMA, SMAD6, SMAD7, SOST, TWSG1, WNT5A

Column: 12864_2014_6696_MOESM4_ESM.xlsx-Supplementary_Table_2-Unnamed_4
Caption: 2 contained in total 58 extracellular region genes (equivalent to 76 probes; Additional file **4**)  Additional file 4: Table S2: List of extracellular region probe/genes present in cluster 1 and 2 of C-VSMCs/osteoblasts, C-VSMCs only and osteoblasts only. (XLSX 59 KB)
Genes (58): ADM, ANG, ANGPT1, ANGPTL4, APOD, APOE, C1QTNF5, C1S, CD14, CFD, CFH, COL11A1, COL8A1, COL8A2, COMP, CPQ, CST3, CTHRC1, CTSD, CTSK, DCN, DPT, ECM2, FBLN1, FBLN5, FBN2, GAS6, GPC4, GPX3, GSN, HTRA1, IGFBP2, LAMA2, LEP, LUM, MFAP4, MFGE8, MGP, OLFML3, OMD, PDGFD, PLAC9, PODN, POSTN, PROS1, PTGDS, PTN, SAA1, SCPEP1, SELENOP, SERPINA3, SERPINF1, SERPING1, SMPDL3A, SPARCL1, SRPX2, SVEP1, TIMP4

Column: 12864_2014_6696_MOESM4_ESM.xlsx-Supplementary_Table_2-Unnamed_10
Genes (43): A2M, ADA, BMP4, C5orf46, C6, C7, CCDC80, CCN2, CCN4, COL4A1, COL4A2, CREG1, CRISPLD2, DKK3, EFEMP1, ENTPD1, FMOD, FNDC1, FSTL3, GREM1, HSD17B12, IL33R, ITLN1, ITLN2, LUM, MAMDC2, MMP23B, NPTX2, PCYOX1, PLIN2, PLTP, PRRG1, PRSS23, RAMP1, RARRES2, RSPO3, SERPINA5, SFRP4, SPARCL1, SPINT2, SRGN, THBS1, TNFRSF11B

Column: 12864_2014_6696_MOESM4_ESM.xlsx-Supplementary_Table_2-Unnamed_16
Genes (43): AEBP1, ANGPTL5, APOB, C1QTNF1, C1R, C5, CCL13, CCN5, CD14, CMTM3, CMTM8, COL10A1, COL11A1, COL12A1, COL7A1, COL8A1, DKK1, ECM2, ENDOD1, F2R, FAM3C, FBLN2, FRZB, IGF2, ISM1, LEPR, MAP2K2, MMP7, OLFML2A, OLFML2B, PCSK5, PDGFRL, PIP, PLXNB1, PON2, PRELP, RNASE4, SFRP1, ST6GAL1, TFPI, TGFBR3, VEGFB, VIT

Column: 12864_2014_6696_MOESM5_ESM.xlsx-Supplementary_Table_3-A_Differentially_expressed_ECM_probes_genes
Caption: set. Probe/gene identifiers are provided in Additional file 4: Table S2 and Additional file **5**  Additional file 5: Table S3: List of ECM probe/genes differentially expressed and identically regulated in C-VSMCs and osteoblasts. (XLSX 64 KB)
Genes (59): ABI3BP, ADAMTS1, ADAMTS5, ADAMTS6, ADAMTSL1, ADAMTSL4, ANG, ANGPTL4, ANXA2, BGN, BMP4, CCDC80, CCN2, COL10A1, COL11A1, COL12A1, COL13A1, COL15A1, COL16A1, COL18A1, COL22A1, COL4A1, COL4A2, COL4A4, COL4A5, COL5A1, COL6A1, COL6A2, COL7A1, COL8A1, COL8A2, COMP, CRISPLD2, CRTAC1, CRTAP, CTHRC1, DCN, DGCR6, DPT, ECM1, ECM2, EFEMP1, EFEMP2, EGFLAM, ELN, EMILIN1, EMILIN2, ENTPD1, FBLN1, FBLN2, FBLN5, FBN2, FMOD, FN1, FRAS1, GPC4, HAPLN1, HSD17B12, NDNF

Column: 12864_2014_6696_MOESM5_ESM.xlsx-Supplementary_Table_3-Unnamed_9
Genes (65): HSD17B12, ITGA6, LAMA1, LAMA2, LAMA3, LAMA4, LAMA5, LAMB1, LGALS1, LOX, LOXL1, LPL, LUM, MAMDC2, MATN2, MATN3, MFAP4, MFAP5, MGP, MMP1, MMP10, MMP11, MMP2, MMP23B, MMP28, MMP3, MMP7, NID1, NTN4, OGN, OLFML2A, OLFML2B, OMD, P3H1, PODN, POSTN, PRELP, RNASE4, SERAC1, SERPINE1, SERPINE2, SMC3, SMOC1, SMOC2, SOD3, SPARC, SPARCL1, SPOCK1, SPON2, TFPI2, TGFB2, TGFBI, TGFBR3, THBS1, TIMP2, TIMP3, TIMP4, TNC, TNFRSF11B, VCAN, VIT, WNT2, WNT2B, WNT5A, WNT5B

Column: 12864_2014_6696_MOESM5_ESM.xlsx-Supplementary_Table_3-Unnamed_15
Genes (56): ADAMTS1, ADAMTS6, ADAMTSL4, ANG, ANGPTL4, ANXA2, BMP4, CCN2, COL11A1, COL12A1, COL15A1, COL16A1, COL8A1, COL8A2, COMP, CRTAP, CTHRC1, DCN, DPT, ECM2, EFEMP2, EMILIN1, FBLN1, FBLN5, FBN2, FMOD, FRAS1, GPC4, HSD17B12, LAMA2, LAMA3, LAMB1, LGALS1, LUM, MAMDC2, MFAP4, MFAP5, MGP, MMP7, NTN4, OLFML2A, OMD, PODN, POSTN, RNASE4, SMOC2, SPARC, SPARCL1, SPON2, TFPI2, TGFBI, THBS1, TIMP3, TIMP4, TNFRSF11B, VIT
